Paper: PMC12808753
Gene lists read by software from the paper's tables and supplementary files (Rummagene). Names were converted to human gene symbols, whatever the organism studied; row order is not kept.

Column: 41467_2025_67583_MOESM1_ESM.pdf-3-ACTR2
Genes (7): BRD1 DUT MIB1 CHAMP1 STK11 RRM1 HNRNPU

Column: 41467_2025_67583_MOESM1_ESM.pdf-3-MAPK14
Genes (7): DHPS TCOF1 ELP5 PIK3C3 DDRGK1 BAP1 INO80

Column: 41467_2025_67583_MOESM1_ESM.pdf-3-MYF5
Genes (7): DPH1 PNKP NCAPD2 IPO9 EYA4 PRKAR1A TXNRD1

Column: 41467_2025_67583_MOESM1_ESM.pdf-3-MYMK
Genes (7): AIRIM FKBP5 UFSP2 PRMT5 MEMO1 DYRK1A NHP2

Column: 41467_2025_67583_MOESM1_ESM.pdf-3-RAC1
Genes (7): ZNHIT3 HIRA DBR1 ZMIZ1 PRPF38B MEN1 RNMT

Column: 41467_2025_67583_MOESM1_ESM.pdf-3-ATG9A
Genes (7): NCAPH2 RPP30 UBE2H PDCD2L DHX33 STRAP GID8

Column: 41467_2025_67583_MOESM1_ESM.pdf-3-BRAP
Genes (7): NRBP1 DHX36 HMGB1 SURF4 UBE2Q1 SAMM50 PDRG1

Column: 41467_2025_67583_MOESM1_ESM.pdf-3-CHMP3
Genes (7): HSPA14 TBCB SRRT DOHH NUDCD3 PSME3 WDR82

Column: 41467_2025_67583_MOESM1_ESM.pdf-3-CIAO1
Genes (7): YPEL5 TIPARP LAS1L FKBP1A SRSF7 RBMX PAXBP1

Column: 41467_2025_67583_MOESM1_ESM.pdf-3-CMIP
Genes (7): SRSF11 MAP3K4 RLF ZNF217 FOSL2 UBA3 PCBP2

Column: 41467_2025_67583_MOESM3_ESM.xlsx-GSEA_TOP_up-regulated_genes-Geneid; 41467_2025_67583_MOESM3_ESM.xlsx-GSEA_TOP_up-regulated_genes-SYMBOL
Genes (150): TSPAN3 CD59 MRLN OAZ2 ATP2B1 C1orf105 TPM2 NCS1 ABLIM3 HSPB1 VASH2 MTHFD1L MYO10 COX7A2 LMNA ZBTB18 SRL CDKN1C TNNI1 CHRND SHD TNNC2 SELENOW DMPK ATP2A1 TMEM38A TNNT2 ACTN2 SLC25A6 TRAF4 YPEL5 MACF1 VASP MYOG KLHL41 COXFA4 ZFAND6 SLC17A5 FBLIM1 FDFT1 RRAS2 DBN1 PHLDA1 GADD45G RPL24 ANXA11 MICAL1 CDC42EP3 TTN BIN1 OLFML2B MYL6B FLNC NES CDC25B ENAH COX17 EFHD2 RYR1 FNDC5 COX7A1 MYMK CHRNA1 RBM24 PKIA RBFOX2 MEF2C UNC45B MRAS RASSF4 SVIL TSPAN33 BLCAP MYL4 SUN2 INPPL1 CDH15 TCF12 RTN4 ERBB3 TRIM55 EMC10 DOK7 GABARAPL2 LIMA1 ENO3 ACTC1 DLL1 ACTA1 CFL2 ITM2B NCOA1 JAM3 NEXN RGS2 DES PDLIM7 MEGF10 ZNF106 UCP2 GLIPR2 LMOD3 PALMD ARLN MYMX HIPK3 AMOTL2 SBDS PRDX6 SH3GLB1 PARP1 HES6 RHOBTB3 CDKN1A PPP1R14B SERPINF1 CKB NPC2 FLII PDLIM3 CCNG1 PXN MYOD1 PCBP4 DUSP4 BCAM TUBB6 CRIP2 CYB5R1 PLD3 NEB TTC3 USP18 CAP2 SIRT2 TEAD4 APOBEC2 MAP1A FAM174A SCRIB STAC3 CHRNB1 WRNIP1 UBE2E3 FITM1 PDLIM4 SPG21 TNNI2 MYH3 ARPP21

Column: 41467_2025_67583_MOESM3_ESM.xlsx-GSEA_TOP_down-regulated_genes-Geneid; 41467_2025_67583_MOESM3_ESM.xlsx-GSEA_TOP_down-regulated_genes-SYMBOL
Genes (137): PRDX2 IGFBP5 SMC4 LSM4 CBX1 HNRNPA1 S100A6 GNAS AKR1A1 PEA15 YWHAQ SRM TPM3 TPM4 FKBP10 SSR2 CST3 VIM ACTB LY6E NPM1 UBE2C RHOC SNRPB GDI2 APRT TIMP1 VCAN APP HNRNPF HMGB2 MYF5 NUCLEOLIN ACOT7 POLD2 CENPF NAP1L1 TXN SH3BGRL GSTP1 IMPDH2 RAB34 COL1A2 HMGN1 PEG10 SSRP1 BEX3 PTBP1 PEBP1 CAP1 SLBP TIMP3 PTMA SOD1 DDAH2 TMEM98 MDK PGRMC1 SRP9 CKS2 CDK4 LDHA HMGB1 TUBB EMP3 PRDX4 TUBA1A CSRP1 NUDC STMN1 LAPTM4A YBX1 PFN2 PDGFC RAN CENPW ID3 AKR1B1 PPA1 HNRNPC CFL1 LGALS1 MCM7 FGFR4 UBE2T HMGA1 NME4 PTMS NHP2 CKAP4 PPDPF ENO1 TMA7 EIF4EBP1 LMNB1 COL3A1 FTH1 RRM1 TKT FSTL1 COL4A2 SMS FTL BANF1 HSPD1 CLIC1 PCNA SERPINH1 SNRPE DEK RANBP1 TMEM106C RRM2 BIRC5 MCM3 RBMX NGFR PPT1 ZFP36L1 PAICS C11orf58 ILF2 TMSB10 SNRPD2 TAGLN2 ANP32B TSC22D3 ZWINT ACTG1 EMILIN1 CALD1 CKS1B LDHB NASP PA2G4 SUMO2 FBLN1

Column: 41467_2025_67583_MOESM5_ESM.xlsx-myoblast_fitness_screen_hits-Timepoint_2_versus_Timepoint_1; 41467_2025_67583_MOESM5_ESM.xlsx-myoblast_fitness_screen_hits-Timepoint_3_versus_Timepoint_1; 41467_2025_67583_MOESM5_ESM.xlsx-myoblast_fitness_screen_hits-Timepoint_4_versus_Timepoint_1; 41467_2025_67583_MOESM5_ESM.xlsx-myoblast_fitness_screen_hits-Timepoint_5_versus_Timepoint_1
Genes (419): PAXBP1 RPS26 RPLP1 POLR1C RPS23 RPL28 PPP6C RPL9 TTC1 MEPCE ALG2 DDX10 USP7 TOMM22 TERF2 RPL7L1 IGBP1 ANAPC11 OGT PPRC1 SNRNP25 SUPT5H NEDD1 MTOR RPL23A PRPF3 DDX54 EIF5 HSPD1 PRPF38A CCT3 SART3 PSMA1 RPS6 PSMB1 VPS25 SNRPD3 PSMD14 EXOSC4 SNRPE ISG20L2 PUF60 RPL18A GTF3C3 GAR1 RPL5 VPS13D UBE2D3 THOC5 CRNKL1 SAP30BP PRPF19 BAP1 EIF3D UBA1 SMU1 RTCB NOL8 RPL37 RPL34 GPS1 PDCL MCM3 LSM12 GTF2B HDAC3 PSMB2 DDX52 NOP56 RPL13A FAU MYC RPS19 RPLP2 ETF1 RPL12 NOC2L SNW1 RPL6 EIF3I MVD RPS8 RPL4 TTC27 SMNDC1 TELO2 C19orf53 RIOK2 PDCD2 RPS27L NUP98 PSMD3 RPP25L HCFC1 NOL6 LAS1L TCP1 ECD NUP88 RBMX RPL19 SHOC2 RPL10A TUBGCP6 NUP133 DAD1 THOC7 LSM7 MED17 SMN1 HMGCS1 TAF6 BTF3L4 SETD5 STK11 CHERP FBXW7 RRM1 ATP6V1D RPS24 MYBBP1A PLRG1 EXOSC2 UTP3 YPEL5 RPLP0 SFPQ ATP6V1F SF3B2 COPS6 SRP54 TRMT112 STX18 HSPE1 EXOSC10 RPS4X SACM1L DDX23 CRCP NAA25 NIP7 RPL11 ALG11 NAA10 HEATR1 MAK16 PRELID1 MFAP1 RAC1 PPAN RPL35A PPM1G PRPF8 ZNF207 UBR4 HAPSTR1 RSL1D1 CKAP5 TXNRD1 IPO7 GPN2 EIF2S3 POLR1E PREB GGPS1 NOL10 NUTF2 ZNF830 PPP2R1A MDN1 NOP14 COPZ1 MCRS1 INTS5 DDX24 HYPK DDX47 DUT RRS1 EIF2S1 COPB1 EIF2B2 NAA50 PNKP RPL17 BOP1 TLN1 PSMC6 CCT2 HUWE1 TINF2 RPS10 RPAIN RBM42 CDC16 RPL7 SMC5 CHORDC1 NAT10 CCAR1 GRB2 EIF3CL COPE SEC61G ATP6V1B2 DCTN5 KPNB1 COG3 AIRIM SON PPIL2 RRP12 RPL23 SBDS EXOC3 NR3C1 KCMF1 NOP16 XAB2 RPL35 RPS11 ATP6V0B CPSF3 DBR1 ATP6V0C RPS17 TMED10 PSMA5 BCL2L2-PABPN1 RPS20 SCFD1 PHB1 WEE1 RNF40 GPKOW TAF1D WDR18 RPS25 PCF11 POLR2C COG4 SNRPF PTTG1 POLR2D SNRPD2 GTF3C1 ECT2 RPS14 SF3B4 ZFP36L1 PSMD6 XPO1 GPX4 INTS6 DDX46 PCBP1 POLR3K FBL TPR POP5 SF3A2 SAE1 DHX37 LUC7L3 SNRNP200 CDC123 SENP6 ZNG1E CCT6A CAPZB CNOT1 USP9X SKP2 POLR2L RPN2 RPL36 CCND1 PRMT1 SRSF7 SAP18 ACTL6A SRP68 GBF1 PSMB5 PHF5A NHP2 HDAC2 EIF6 RPL30 TMEM258 ICE1 RPS12 RPS16 ILF3 CCT4 RPS27A PSMB4 RNMT PFDN2 ATP6AP1 PTK2 TRMT5 FSAF1 RPP30 PHAX EIF4A3 RPL15 RPL7A RPL17-C18orf32 ELP5 POLR2I RPL27A SEC13 CCS DHX8 PSMG4 NUCLEOLIN PSMA4 RABGGTA POLR3A RBM8A PAFAH1B1 GNL3 INTS7 SLC3A2 DYNLRB1 SYS1 MCM7 RPS18 SNRPD1 CTNNBL1 CBFB PRPF38B ZCRB1 VCP NCAPD2 DPAGT1 SIN3A EXOSC8 SF3B5 SNRPG RPL18 PSMG3 FBXW11 YY1 BUD31 MRTO4 PSMD8 TUBA1B CCDC174 RPS15A RPL38 MPHOSPH10 PCNA DMAP1 SOD1 C3orf38 EIF4E EIF2B5 EEF1A1 CDC5L SF3B3 RPL8 POLD2 RAD21 GAPDH SEH1L RPL32 HSCB RPS13 PELP1 PSMA6 ZBTB11 FCF1 ARPC4 TGFBR2 THOC2 CDC23 RPF1 ATP6V1A SMC3 NOP58 POMP IMP3 PSMA7 SUPT16H PSMA3 SLC31A1 FARSB CLP1 SRP9 CTR9 MED14 PSMD12 PSMC2 IWS1 WDR74 SYMPK EIF2S2 RPS29 TCOF1 JUN RUVBL2 DOLK RPL10 FIP1L1 CSTF3 SNRNP27 PRMT5 RANGAP1 RNF113A NVL SRF ACTR2 PMPCA RPL27 RPL31 SF1 GTPBP4

Column: 41467_2025_67583_MOESM6_ESM.xlsx-Sheet1-Timepoint_2_versus_Timepoint_1; 41467_2025_67583_MOESM6_ESM.xlsx-Sheet1-Timepoint_3_versus_Timepoint_1; 41467_2025_67583_MOESM6_ESM.xlsx-Sheet1-Timepoint_4_versus_Timepoint_1; 41467_2025_67583_MOESM6_ESM.xlsx-Sheet1-Timepoint_5_versus_Timepoint_1
Genes (46): N4BP1 CAND1 PTPN12 RBCK1 EP300 NCOR2 CDKN1A BPTF BIRC2 GPATCH8 BRD9 PRKD3 ZMAT3 RB1 CDKN2A MAP2K3 TP53 AMOTL2 LZTR1 CASD1 MED25 CREBBP NF2 RNF31 AMBRA1 SIRAL2 MAPKAPK2 SUPT7L ZNF777 SUPT20H ZMYM2 LATS2 STK40 CAB39 VPS37A KEAP1 CEP350 LARP1 RBM24 DEK SUSD6 RBMX2 WASL DYRK1A SMARCD1 DHX29

Column: 41467_2025_67583_MOESM8_ESM.xlsx-Sheet1-Gene_name
Genes (120): EXOSC2 BAP1 SMARCA5 SRSF11 TTI2 RPS16 HEATR1 MED12 RPS29 RPS13 RPS11 WDR82 TIPARP USP7 UFSP2 CAND1 POLR2L RPS27A RPS27L PHAX TXNRD1 RPS3 ATG9A PRKAR1A POLR2G RPL34 WAC DRAP1 HMGB1 RPL35A RPL10A RPS6 RPLP0 FKBP1A BPTF SUPT4H1 EIF3I DOHH NOB1 RPL4 MRTO4 ACTR2 RPS14 SUPT5H EP300 SNRPF TERF2 SF3A2 RPLP2 POLR2K PCBP2 SNRPD2 RBBP4 SAE1 RPL7 EIF3D NAA38 NAT10 HNRNPU RPL23A RPL15 RPS20 UBE2L3 SNRPD3 RPS18 VPS33A SMARCB1 UBE2N PAXBP1 EYA4 VHL POLR2I COPS3 RPS26 ZC3H13 TADA3 FKBP5 CHAMP1 CUL3 METTL3 WTAP SF3B4 AIRIM RLF YPEL5 RPL38 SIAH1 DDRGK1 PDCD2L RPL5 PSMG1 METTL14 HUWE1 KEAP1 RPS19 CCNH TCF12 RPS15A DPY30 CMIP VPS39 DHPS SOD1 PSMA3 PDRG1 HAPSTR1 COPS6 MEN1 NAA30 AHCYL1 RAC1 DBR1 SF3B5 RPL11 MAP3K4 EIF4G1 MAPK14 ERCC2 POLR2C RPS23

Column: 41467_2025_67583_MOESM9_ESM.xlsx-Sheet1-GENE_SYMBOL
Genes (41): ZNHIT3 TRRAP RPS29 USP7 MYMK RPS19 RPL11 MED12 CHAMP1 BRD4 DCTN1 ZMIZ1 EXOSC5 RPL35A VHL HUWE1 BAP1 RPL15 PNKP SMARCB1 RPL10 EIF4G1 DHPS UFSP2 EP300 DYRK1A RPS26 VPS33A RPS17 DPH1 TELO2 MYOD1 RPL26 ERCC2 MYF5 RPL5 RPL35 SOD1 CCT5 RPS15A SF3B4

Column: 41467_2025_67583_MOESM11_ESM.xlsx-Myogenesis_signature_genes-names
Genes (372): EEF1A1 DDR2 ARHGAP18 TERT LTBP2 CALM2 CAVIN4 TFPI PRKDC LDB3 MCTP1 SMYD3 FBXO32 SMURF2 TSPAN5 PLXNA2 MAP4 CCN1 ARHGAP24 CHRNG AFAP1L1 REEP1 RPL7A GAPDH SACS ANPEP MYH8 SRGN SSR3 HRC PTPN14 MCFD2 MYH3 MEF2C MACF1 ACTN4 FSTL1 PRUNE2 MYBPH CAST HNRNPA1 CFAP299 UGCG SLC1A3 ATP2A2 MYO18B APBB2 NOTCH2 NT5E CAP2 EGFR DPYD RBMS1 SLC5A3 MTSS1 PLCB4 NCAM1 RPL4 DIAPH2 CLIC1 LMOD3 GPC6 TGFBI ASTN2 PPFIBP1 BCAR3 MAT2A MYOM3 RPS18 COL5A1 ADCY9 KCNN3 ZSWIM6 AXL COL1A1 TMSB4X RPL3 CCDC141 ARPP21 FAP FHOD3 THBS1 ARHGAP22 FILIP1 RCN1 CCBE1 ZBTB20 VEGFC EIF5A KLHL41 CACNA2D1 NIBAN2 HMBOX1 FHL2 LRP1 INPP4B ACTG1 EIF4A1 RUNX1 RPL5 HOXB3 HTRA1 PLOD2 ALPK3 TNNT2 SORBS1 PTPN12 SGCG LIMCH1 SVIL ATP2B1 ACTC1 BNC2 TLN1 NAV1 SERPINE1 TNNI1 ITGA5 FRMD6 PAM PBX3 RIPOR2 ACOT11 CORO1C FTH1 ASAP2 TUBB HIF1A SIRT2 PDLIM3 SEPTIN11 ITGB1 ACTB ASPH LRRC17 GCNT1 CDK6 TNNT1 RYR1 RRBP1 PDZRN3 MAP1B TMEFF2 LASP1 ANXA2 PRSS23 FBN1 FEZ2 ANTXR1 MEF2A HSP90B1 COL5A2 CADM2 ANLN MCU IQGAP1 PFN1 CAV1 FLNA MYH9 COL1A2 ACTA1 CCDC39 SMYD1 PPIA FKBP5 MYPN MAPRE3 CALM1 DIP2C DTNA ENO1 CLSTN2 SIPA1L3 TPM2 MUSK DCLK1 CLIC4 PALM2AKAP2 MYL11 CRIM1 IRS2 SLC8A1 RBFOX1 NRP1 SYNPO2 RPS6 CLMP MRAS THY1 PLCE1 VCAN NPTX2 DCBLD2 COL6A3 MKI67 MYBPC1 TRIO PABPC1 CD44 HIPK2 HAS2 LGALS1 CAPN2 NEB MSN TRIM54 KIRREL1 DOCK5 MLPH SGCD SLC8A3 SYNPO2L ADAMTSL1 CENPF STAC3 MAP3K5 NUCLEOLIN TEAD4 PGK1 ANKRD28 MYL6 LAMA5 FBN2 CALR DNAJB4 NAV2 MAML2 ALCAM DLG2 ACTR2 ADAMTS6 ACTN2 ZBTB7C SCRN1 MICAL2 DYSF GLS CAVIN2 CALU MYO10 MYH7B PDE4DIP TUBA1B MT2A DAAM2 TTN DIAPH3 PTTG1IP CASQ2 NRG1 FMN1 TNNT3 SMC4 AK5 TOP2A ACTN1 HIPK3 TRAM2 DMD BEST3 TANC2 PLAU CFL1 COL3A1 RPL11 BIN1 ANK3 MEGF10 RASA1 ANK2 MAP4K4 JAM2 ADAM9 FGF13 COL8A1 DOCK10 ELK3 ABI3BP AKAP6 DST CPED1 STC2 CASZ1 DSEL LOXL2 FRY HSP90AA1 PTMA SNTB1 FLNB PDIA3 MRPS6 RPSA TGFBR2 DDAH1 VIM CCND1 ANXA5 SUGCT ITGBL1 ANO4 ARL6IP1 DES RPL23 PKHD1 MYOM1 AKAP9 NPM1 HNRNPA2B1 TMSB10 SHISA9 CDK18 LAMB1 ZMYND8 CACNA1S OBSCN MICU1 ELL2 EMP1 FMN2 AHNAK MAP1A TRDN HNRNPA3 TPM4 BCL2L1 FN1 C1GALT1 LYPD6B PSD3 HSPD1 NES CTSB VOPP1 RASSF4 PDGFC KIF1B MME YWHAZ HMGA2 CLTC EHBP1L1 RFX8 ITGA10 NEDD4 PCDH9 SUCLG2 JPH2 ATRNL1 ARHGEF28 SETD7 PALLD PXDN DLC1 PRKCA AHRR ERRFI1 RAI14 GNG12 DLG1 MYH7 S100A6 MLIP PPP1R12B CCDC80 ALPL NBEA ANKRD10 CAP1 SLC20A1 LDHA
